Paper: PMC7971549
Gene lists read by software from the paper's tables and supplementary files (Rummagene). Names were converted to human gene symbols, whatever the organism studied; row order is not kept.

Column: pgen.1008887.s021.xlsx-S12_-_Marginal_variants-Unnamed_13
Caption: male, female, and sex-average phenotypes, but none in the sex-difference analysis (S8 Fig and **S12 Table**)  Significant marginal variants identified from MAginal ePIstasis Test (MAPIT).(XLSX)  Click here for additional data file
Genes (18): PRMT1 ASIC5 KRI1 SLC6A2 DNAI1 ZMPSTE24 FYN RRAD TMEM268 NCAM1 CHRD TWIST1 SCD5 LOXL3 TENM3 FKRP KLF8 RBFOX1

Column: pgen.1008887.s016.xlsx-S7_-_Whole_gene-Unnamed_3
Caption: phenotypes whose gene scores passed a Bonferroni threshold (P ≤ 3.03e-6; Fig 3A and **S7 Table**)  Several gene-scores pass a Bonferroni threshold across all four sex-based phenotypes.(XLSX)  Click here for additional data file
Genes (56): KLF6 OPLAH TLR8 PKLR SERGEF ADAMTS5 GSKIP ADCY5 FZD5 UGT1A3 SBNO1 DNAJC12 SLC18A3 GLYATL3 MBOAT2 TBC1D4 LSAMP GPD1 EDA HNRNPK XIAP SDK2 IGLON5 WDFY3 CTRC PPP1R12B RNF144A RAB30 POPDC1 ELOVL1 EPS8L2 TNS2 TMOD1 SLC36A4 DMRT1 FRYL HLF VMP1 HBS1L CCN2 PPP1CB C1S LIN37 TRIP11 SGSM1 CHAT VGLL4 INHBC NR2E1 SAP130 CCNE1 ACE MED23 OPCML LITAF GART

Column: pgen.1008887.s022.xlsx-S13_-_Epistatic_variants-Unnamed_9
Caption: found 20 unique marginal variants with significant pairwise interactions that passed the Bonferroni threshold (**S13 Table**)  Epistatic interactions play a large role in shaping the genetic architecture of flight performance.(XLSX)  Click here for additional data file
Genes (1499): GCNA HERC2 MAP4K5 TNIK FLI1 RNF31 DDIT4L PRKCA DST DPP6 INTS7 SNX17 SRPK3 SPTLC2 SCPEP1 CTNNA2 PRC1 LOXL3 NT5C2 PDE11A CELF1 FEZF1 SSTR2 PIP5K1A ZDHHC5 ANXA7 SMG5 ATP8B2 MYT1 C2orf69 EVI5 HIGD2A SPA17 ARID1B SEPTIN5 PHLDB1 RHOV DNAJC22 KCNH8 EIF1AY MARF1 LCTL ZDHHC3 TAF12 NEGR1 PRSS57 CHPF VEGFB CGAS DGKZ ANK2 DSCAML1 CYP4V2 TPPP2 SAMTOR PRKX DOCK9 BUD31 LARP6 FOXD3 BRF1 DUS1L SEMA6A CDIP1 PHGR1 VGF NAA20 TAB2 MARS2 BEST1 SLC27A4 LSAMP TIAM1 MYNN NPHS1 GPR179 REG1A WSCD2 SCP2D1 SPON1 GNG13 SLC2A6 ATP1A3 EPB41L5 APOD SLC44A1 SERHL2 PCYT1A KHDRBS3 MOB2 PXDN RREB1 CHTF18 CEP162 CKMT2 ESM1 TBX20 USP10 DNAI3 DPP10 LZTS2 NINJ1 CD320 PSMD5 DTL PHB1 TRRAP MOXD1 RALGAPB VGLL4 AFF2 PRSS27 HTR4 HLF WNT6 METTL2B SART1 CDX2 ZNF462 NLGN3 LRMDA HDDC2 EED KEL SMARCAD1 ANAPC1 INO80 MOCOS PRPSAP2 LANCL3 TRIM9 ANKRD54 NLK CFAP70 SLCO3A1 VEGFC PAH PRDM8 TLN2 HNRNPR FERRY3 ODF2 GSN NUMBL LRRC24 TTLL8 CTRC ZNF704 EVX1 NPEPL1 ADGRB3 CHIT1 AGAP1 SBK1 CFAP126 TRIP10 TP53INP1 KMT2C AGBL4 METTL9 CEBPD OPN4 FLNA MAPRE1 DNAI2 PHGDH HNRNPC VPS29 GLIPR2 MON2 SLC35H1 HPGD SLCO1A2 CTBP2 ZNF706 PGAP1 PRKRIP1 ZDHHC14 NT5E UBE2I CALCR TNFRSF4 TMEM132E GPR3 ROBO3 TVP23A SPG7 LYPLA1 CNTNAP2 JPT1 DNAJB5 SYT1 GABBR2 REXO4 VPS36 ATP10B PRICKLE2 PARS2 MYLIP SLC2A8 AP3D1 PTPRD PPP1R13B CD82 BAP1 CCNE1 AGBL2 ABL2 ATP2C1 SOD1 ITGA8 GRAMD1B GRM5 TIMM50 ARHGAP20 CYB5R4 EML2 PHRF1 FUNDC2 LRIG1 CFD TREH CSGALNACT2 ERAL1 SLC8B1 RNF144A TPBG LSM5 SESTD1 SREK1 TRNAU1AP MPO SOCS5 SMARCA1 EPN1 CAP1 KATNAL2 PELP1 MYLK ANAPC11 PTPN9 POU2F1 NOTCH1 TSC22D1 VAMP2 ZBTB7C SART3 PRIM1 ABTB2 MEAK7 MYH10 DIPK2A LDLRAD1 RFWD3 ATP9B FXN STMN3 ETV1 AIG1 UBXN6 NUP188 VARS1 GSX1 ZBTB6 GPT2 HEXB RORB ACE PANK4 POSTN MYLK3 MYBPHL SLC12A3 OVGP1 ELP5 HNRNPAB PLPP3 PHAF1 LYZL1 CEP290 AUTS2 NUAK1 TMEM185A RAX ZC2HC1A ABCC4 MTO1 TMED2 SMARCD1 FMNL1 BARHL1 PRSS36 IMMP2L SLC25A3 DARS2 ADAMTSL3 ABCG2 POMP ASIC5 KCNA1 MTHFR STOM UBR4 ELAVL2 POU2AF1 SPEF1 SCYL2 PIK3R3 TUBGCP6 SSU72 LAMP1 C1S KIFAP3 GTF2E2 KCNT1 SLC46A3 TUB HEATR6 TUBGCP3 MEGF8 ZNF784 CKM SHF VAMP1 SNRNP70 CHRFAM7A KCTD15 PDLIM7 NAA60 AGPAT1 SLITRK3 DLX1 DENND1B RTF1 GGH NOS1 PIK3AP1 KLF6 NALCN TMEM50A HTR1D SLC6A11 RGS7BP RASD1 KDM4C FZR1 RPUSD2 NTAQ1 RASGEF1B STX6 UQCRFS1 NINJ2 STK16 PABPC4 CIT SRCIN1 NCBP1 LRP2 KDM4D PKD1L2 PPM1H SOWAHC HNF4G RABEP1 GFER RFXANK GZMB ADAMTS5 PRG4 CHSY1 LDHB NFAT5 CYP3A7-CYP3A51P CNOT10 FDX1 EIF2B3 CHRNA6 PI4K2A IL16 OPCML DHDH PRPF6 ATOSA EMD HAX1 LUC7L3 TRAF2 RUNX2 GPS1 SLC39A5 CHST11 CDC37 MSANTD3 IGSF9 HS6ST1 TUBGCP2 NOSTRIN BARX1 TJAP1 DERA GPR158 RASL11B PNLIPRP3 SYTL4 SLC7A1 FBXL16 CNGA3 CLPTM1 BLMH MAN2B1 PTPN23 ISL1 NET1 KCNMA1 FBXL14 ATP5IF1 RNF212B PLCB4 NDEL1 SPINK5 RTN1 SGSM1 MEGF6 CLUH ERMP1 KIF21A DHX36 DRD2 RNF7 ARHGAP27 MRPL51 NLRC4 EMX2 PLN SLC22A13 QRICH2 ZBTB24 PRSS3 RPS6KA2 ENDOG SYCP1 MYD88 SLC29A4 CACNG7 MME STIP1 CRHR2 TLR8 SLC4A7 DACH1 OIT3 WAS CUX2 GNAO1 TBC1D25 ABCG1 PPP1R37 SH2D5 TAT SERPINA6 NAB2 GARNL3 SLC2A12 RPS6KA5 CHST8 FLOT2 IWS1 NOM1 WDR37 ZNF358 CUBN KAT6B TRIM3 HDAC1 CALCRL CHDH RUNX3 ACADSB CLPP PPP1CB TRAPPC13 WHRN SGCE ROBO2 USP36 FGF11 MBNL1 GPC5 HELT TPPP FRMPD4 SLC27A1 CDK2AP1 TMEM161B KIAA0825 TLCD3B B3GLCT DIAPH2 AKAP10 SPG11 POU2F3 EGFR HNRNPL GRID2 HSPB2 PRSS1 CACNA2D4 KCNH1 CYRIB CNGA2 PDE9A PUM2 RGS9 PSMD8 IFT54 CUTA GLRX2 CHLSN IQSEC1 UNC93A TSFM CMTR2 HOXB7 C6orf136 OSR2 GLYCTK RBKS NPM3 APOB OSTF1 GEMIN5 GATAD2B PRSS56 PDZD2 ADI1 CYP3A5 MAPK8IP3 SLC26A11 GANAB CSNK1A1 CDT1 LIPM ACSL5 NGDN SUPT16H BCHE NPTX2 RAB36 BRS3 SOX14 MRPL28 DNA2 CLNS1A PRDM1 TRPM3 KDM8 SENP7 ARFGEF1 LRRC26 AUH FOXC2 RRM2 EIF3I CUEDC1 NCS1 LRR1 INSM1 ALPL BTBD18 SMDT1 CES3 FAF1 UNC5C KCNK18 GPR83 COMMD4 ADGRE3 AJM1 VGLL2 DFFB SETD5 PALS1 ARID3A SAAL1 DUSP22 UGT1A3 PCYT2 DNAJC7 TACR3 DBX1 ZDHHC24 PLSCR1 DDR2 SLC71A1 FZD7 KHDRBS1 NETO2 HIVEP2 MSI2 CACNA1S KCNQ4 IGFALS KCNN1 STK17B ZAP70 NMU SLC6A15 SESN3 MGAT1 BOC TCF15 CLXN ATXN10 PARVB FSBP FAP CPA1 SPTBN5 HOXA5 VDAC3 CEP97 USP5 DUSP7 PLEKHM3 ARAP3 GNAI3 GUK1 RSL1D1 EXOG INTS6 SYT9 BACH2 SHANK1 MYO3A G6PD NR5A2 MDC1 UTP14A OPLAH DMD PKD2L2 AGXT2 SLIT3 NR2E3 SLC6A14 CDK2AP2 CCT7 MTSS1 PET117 SEMA4D B3GAT1 BAIAP3 CWC15 SHPRH OCA2 MIB2 TMEM64 COPA ERO1B TLR10 SARM1 GOLGA2 MEIS1 GRIK3 PRKACA MPV17L2 SCD5 ERP29 CACNA1B GABBR1 RUNX1 CCDC141 LYZ GYG1 CES4A SNUPN TXNIP ABCA12 MRPL4 WDR83OS NR2F2 PIP4P1 POU6F1 FYN IDH3G MPV17L AEBP2 NDRG3 SCARB1 CFAP157 CCNJ DNAAF6 PGLYRP4 ARF1 ZIC1 SNRNP25 AQP4 CDC73 PSMD6 PRSS16 CASKIN2 CNOT2 DHPS MAGEC1 ALG3 SNX27 FAR1 GCLC MYORG GDAP1 CRB1 GUCY1B1 KIDINS220 CCDC102A PNLIP NDFIP2 ZNF181 SSR3 CCDC22 MPDZ NBEAL1 PPIF ISCU CACHD1 LLPH C1GALT1 DCLRE1A PTPA PASK FOXJ3 ZNF75A ACAN PKLR SLC17A3 PLCB1 DNAJC1 RBMS3 RIN2 DPEP2 MYO5C GPD2 GPC4 ANKFN1 SLC16A1 THSD1 ATF4 DCAF7 TRAIP CSF1R TMPRSS15 PPP6R1 ACHE SCO1 DNAAF19 ZNF362 NDUFB6 SMYD4 MARCHF8 RBM48 PGGHG LDB3 KLHL17 PGLYRP1 BMPR1B CELSR2 KCNAB2 AAAS POP1 QPCT PREP TIMELESS C7orf25 RBM5 ROS1 AFG1L ATP5F1D POGZ ALKBH1 CBFB SMTNL1 MATN2 FAM89B ZDHHC15 PHACTR2 CFAP91 SSB COL4A1 CA10 RAPGEF1 ADCY7 CAPN15 TTPAL SLITRK4 TRAF4 EGFLAM WDR7 CADM2 SEC14L5 GPD1 RAB3GAP1 FAT4 MYCBP2 SULT1B1 KAZN PCNT PPP2R1A GRK3 FBXW7 RAP1A RPL26 PEX11B FNDC3A RAP1GDS1 SBSPON MAFK NEDD4L NXF2 SLC16A14 MUC7 GTF2H4 CCDC66 FOXG1 DEF8 INTS14 TAMALIN PSMB6 WNT10B ARHGAP19 CRYL1 ZBTB12 DNAJB6 NCAM1 EXOSC7 GSTT2B OBSCN F11R MCRS1 VPS8 CLEC4M SERBP1 LRRC25 CYTH1 GRIA1 HTR1A VWA8 CRIM1 MBOAT7 NPAS2 CDH23 KCNIP3 TRIL PRCC TANC2 UBE2V2 UAP1 DNAI4 DPY30 RPS15A SUPT20H CHI3L1 AP2M1 PLA2G6 ODAD4 PNPLA7 ZFAND5 ZNF407 IRX6 CYGB RPS13 DPEP3 RNASEL CALML5 CDH18 PRPF39 FNTB PAFAH1B1 UCHL5 FHOD1 NELFB GRHL1 TTLL4 U2AF1 NECTIN3 INS-IGF2 SDHC PHB2 GSTT2 MARCHF3 TCHP NTN1 DMRTA2 SPINT3 KIF14 SHOX2 VSX2 GAREM1 CHRD FAXC RNF40 POLE4 SLC36A4 RDH16 PABIR2 PLEKHA5 SMURF2 CANX BCL7A SCRT1 NCAPH SNRNP27 ZNF845 PDE4B ALG5 MARCHF2 CNOT3 ATG16L1 MLXIP LRRC58 MASP1 PARD3 GUCY1A1 RALGPS1 TFPI2 ITPR1 TOPBP1 AGFG1 LRP6 NOS1AP ANKMY2 BAHD1 SDHAF2 SLC22A5 MFSD6L ITGB1 YOD1 DNAI1 RBL1 CDK5RAP1 GPR21 ZMPSTE24 NR4A2 OTOG BTF3L4 ACSF2 SLC24A2 SALL1 SLC10A2 UBE2G1 SCARB2 OPA1 GTSF1 CHRNA3 DYNLT2B NRCAM CNEP1R1 GNAL TAF2 SVIL PIGT OTOP1 ECI1 JAKMIP1 PRDX6 NR1H3 EEIG1 SLC17A5 CDC6 NME9 ZC3H18 C11orf24 RAPH1 SP5 STX16 DUSP12 DGKB F10 PGAP2 RIMS1 PPFIBP1 CNOT4 DNAAF11 CPN2 AP3B1 BMPER COX6A1 TAF6L PCCB ALYREF DTNB MYO7A FAM185A FAXDC2 CSMD3 CD109 HS3ST5 MYL6 CA14 UBQLN1 MEGF10 TRIM2 AMN SERPINH1 OTX1 NFKBIA BSCL2 FAM107B SRRM1 DNAH3 TGFB1I1 NADK NAPSA ADARB1 DCTN3 SKI OXCT1 SARDH RAPGEF6 CYBRD1 CRAT KLF5 RGN RBM45 HEPH THSD4 ANO8 PDGFA XYLT2 FIBCD1 LRP12 KATNB1 INTS10 PLEK2 NEMP1 PSMF1 PRKG1 FHDC1 ITGA7 RBM12 AQP1 GLOD4 SRF LSM2 KIF2A PGM3 PAICS TENM3 TMEM184C LGR5 PMS2 ATG2B NUS1 GPR139 GNB1 HSPE1 KLF8 MFAP1 DDHD2 COG8 GABPA NFIL3 LVRN ZNF7 PRRG4 UGCG MAPKBP1 ZFPM1 NADSYN1 HMGCR DYNC1H1 MYH2 NBEA CEP152 ADHFE1 RNF4 CRAMP1 BMP2 SERPINB4 FAT2 COL15A1 FZD5 RXFP1 MTERF1 VOPP1 NDC1 CAND1 ASB18 ANLN SMOX EGFL7 SMYD3 TEKT1 LSM12 PCK2 MCF2L NCR3LG1 EN1 TBPL1 MTCH2 ZC4H2 PNO1 VPS13D ADAM19 DSCAM NDUFA5 PPEF1 CPT1A XIAP DRD5 REEP1 SCN11A APBA1 GFI1B ARPC2 GLRA2 LHX8 SATB1 DTX1 PDK3 NHERF1 RRS1 ADCY9 GSK3B HOXB6 DMRT2 FSCN1 UFSP1 MORN5 MAZ GPATCH11 RAD9A TRMT6 PTPRN SLC6A5 CD63 SLC17A6 SLC30A1 FHL2 PIH1D1 TACO1 PRSS21 CFAP410 ANPEP NIF3L1 BRIX1 MELTF RAN RRBP1 BCAP31 UBE2W ZNF560 ZNF343 MPC2 VAPB POLR3E NCOR1 KIFBP TBX2 ESPL1 RPL10L NUDT6 SLC15A1 PPP1R9A ADD1 TRAK1 SLC39A10 SLC23A2 TMEM120B PAXIP1 RPL12 NTPCR TBX6 IL1RAP AFG2A PCGF1 SRSF7 PCDHA12 TRAF6 RTN4RL2 DNAJC28 DBH DCPH1 MUC4 FER1L6 LRP1 MED23 SF3B3 TMPRSS11E CA7 ZNF114 GAD1 SPRY2 PABPC5 SLC6A2 MECOM YLPM1 EEF2 INSC GART RNASEH2C LHFPL4 GNRHR PTPN7 WDFY3 STK11IP MUC1 GPAM TMTC2 RSU1 THOC5 CEBPZ MOCS3 PIWIL2 ATP6V1H CIRSR ALG2 GLYATL3 TNS2 PBDC1 DTNBP1 STX17 RAP1GAP TMPRSS3 MRPL58 SMAD2 SIAH2 KCNC1 DNTTIP1 ANKRD50 ATG10 SLC16A8 SEPTIN2 ADAM10 FMN2 SPOP PRLHR SDC2 KRTAP4-12 PHF14 TRIP4 FGGY POLR1C PELO EVL CDK14 LMX1B RGS7 IDH3A SDR16C5 DNAJB13 ACO1 GALNT2 GRID1 DEPDC5 DYNLL2 ALDH2 ASIC4 FAR2 BIN1 CD46 VWA7 EMSY LIPA DDB1 ANKRD13C KCMF1 LHX1 FRYL MPRIP RNF146 ADAMTS7 WDR5B HMGB2 SLC29A1 SMPDL3B R3HDML UGT2B10 TMX1 PEAR1 CLVS2 ASIC2 SLC16A11 CFAP298 PIGU PPP1R11 CXXC1 BOK GNA13 USP38 BCAM SUCO CSAD DDO ADAM11 SNTG1 MPP7 UTP20 MAML3 CMTM4 SDHB NDUFV1 LRRN2 MIA2 TBC1D30 CFAP161 SPIRE1 IGLON5 EPPIN-WFDC6 ADCY2 HDC NAV2 MCTP1 PDE5A NR1D2 SNAP25 TF FSIP2 RAB11FIP4 HMX1 UVRAG PHEX PARL SPON2 ERI2 SIM2 EIF5B CPA4 KIF3B PTPRQ SLC36A1 PAM SPATA17 PDE1A AHCTF1 RBM10 WDR6 BLTP3B NTM EPB41 NPEPPS SLC7A7 TSPAN33 COPS2 GCDH NDST2 GALNTL6 KIRREL1 ZMIZ2 SAMD8 DPF2 NR1H2 INHBC CIDEC BTBD3 CACNA1I BLTP1 HTR2B CACNB4 UGT2B17 SLC27A6 LLGL1 POLG ACAA2 PLEKHH1 DENND5A PSMA1 PCDHB1 ID1 BCAT2 DYRK4 PRPS2 CTSV BRDT RCHY1 GLIPR1L1 B4GAT1 RNF139 FAHD2B KIF13A TMIE ZNF655 RPL23A FBL RUBCN AREL1 NCOA2 SLC12A2 TBXAS1 TET1 FBN2 PPP1R12B ADRA2A BAIAP2 TWIST1 PLPP1 YAF2 ECM2 EBF3 GUCY2F RNPC3 PEX2 ATOX1 DNAJA3 BRAP TWSG1 SLC2A1 TMEM200A PLGRKT DGCR2 NAP1L1 PLEKHG4 SLC13A2 DAG1 MPHOSPH10 ASCC2 HIRA ARHGEF25 COX5B MDGA2 RHBDL3 DAP3 LITAF NPBWR1 ARMH3 SLC25A21 CSPG4 POLE2 PTPRB SLC25A34 DHX38 SELENBP1 DAAM1 OGDHL TRIO DRC8 ZBTB7A CALM1 PFAS RRAD ZNF335 MLH1 TLR3 EGR2 NEO1 CA2 KANK1 SQOR ACAD9 FRRS1 ELF2 PTPRC LRAT MAGI1 COASY KCND2 KLK10 NIM1K SLC22A7 PRSS48 TTC28 TMED3 NINL ADCY1 DDX28 SH3BP5L ACTR1A EXT1 FRMD4B HAND2 CTR9 ZNF503 KIF1A NOC3L SLC2A7 OGT RASA3 CYP24A1 MSN UPF2 GALM ZNF541 SLC30A9 TJP2 BLTP2 SLC25A25 CUL2 TRMT5 ROCK2 GALR2 GALNT12 EXOSC5 RBFOX1 PROX1 FOXN3 ACRV1 OSR1 C2CD2 JPH3 CELF5 XIRP1

Column: pgen.1008887.s018.xlsx-S9_-_HHN_network_significance-Unnamed_10
Caption: Hierarchical HotNet [55], which returned a consensus network consisting of nine sub-networks of genes (**S9 Table**)  Hierarchical HotNet sub-network gene annotations.(XLSX)  Click here for additional data file
Genes (421): ADAT3 HSPB2 RPF1 KDM5A ZNF668 BCKDHA HTRA2 EGFR C19orf25 KLHL3 PRSS3 SNX16 RPA3 TRMT44 LGALS9 EMSY TIMCC CDK6 ATG13 BMP5 NOMO3 SCARB1 SUGCT CHD3 PPT1 CDKN1A LIN52 NR2E1 NRCAM NEDD8 MRPL45 FBXW7 TSG101 OPCML ASIC5 EHD1 JAG1 RPL24 MORF4L1 MACO1 PAQR4 ZKSCAN5 FLAD1 PUM2 YPEL2 HSPA8 MAP2K1 SLC22A5 CRYAB PLK4 RPS6KA2 CHM KIRREL1 PAX9 POU2AF1 PSMG2 CYP24A1 MED13 CEP131 TAF9 MEAF6 TXNDC11 DYNLRB2 CDT1 TBP RPRD1B EYA2 SUN1 SMAD1 LDLRAD4 TXNIP HIBCH SIN3B RUNX2 BMP7 UPP1 HAX1 SGPL1 LIN9 WWC1 MEN1 NEO1 USP54 FTMT MOB1B EVX1 RACGAP1 MAML3 DGCR2 ASF1A GFPT2 RABAC1 SUPT3H HOXA6 ZFYVE9 LTA4H RMND1 COLEC11 ACACA DYNC1H1 U2AF2 GINS3 GMCL1 PHRF1 NDC1 MED23 SLC3A1 F9 MED30 DYNC1I2 DRAP1 MAZ PSMC5 TMEM205 PSMD4 GFI1 MAK16 CACTIN PHF20L1 MOSPD3 ACBD5 PPP4C ZNF808 TMED6 BPGM NR1D2 CCNE1 PARD3 SF3A3 PSMC1 BUB1 POLR3E CLCN2 ROCK2 FADD PPIL1 FZD5 RPIA CANX NDEL1 YWHAE SUPT16H ACHE ABCE1 BARHL1 CASP6 RGS12 EXOC3 OSR2 CNPY2 G6PD TAF8 AKR1D1 IDE SERINC1 ADRA1A MOB2 RPS19 SIAH2 EPB41L5 OSBPL5 GALK2 NPC1 GOLGA4 MDH2 RGL1 PHF12 POLR3C AMDHD2 CDK13 TRAIP KLF5 H3-3A FRRS1 TMLHE TCAIM TSPOAP1 RAB30 SCYL1 EPB41 TBPL1 SPCS3 DHX35 PRKCA CDH23 KAT6B PHKG2 UBA3 ZMYND11 TEKT4 EP400 WNK3 TRIP11 TIAM1 GNPDA2 RBL1 PDZD8 CELSR2 CS GPR139 DUSP11 RTF1 TOPBP1 NPTN VPS37B RGS9 C1S FRMD1 LITAF SSU72 PPTC7 FBXL3 RBSN NPM3 GLIS3 SKP1 NOTCH2 INTS9 DCLK1 TPM1 KLF6 CCNB1 MAPK14 VGLL4 SP4 TMOD1 ENTPD5 SSBP3 SIX1 ZIC1 HNRNPL ATXN7 ADIPOR1 MSN PTPRN SPOP KCNJ2 GPCPD1 ACTR1A IQSEC1 SPTBN5 RB1CC1 MRE11 WDR37 ZNF181 PXDN SLC12A2 HIVEP2 PPP1R2 DBNL PMS2 VAC14 INSM1 KXD1 SRRM2 LIN37 TIMM9 CRYAA FMO5 DHPS SBNO1 APEX1 HSD17B4 PDE6D UBXN4 CRB1 DAB2IP DDX42 TRAPPC4 HBS1L SPRY2 CFL2 SLCO3A1 CUL5 SLCO1A2 MAGI1 RAB22A PRDM1 RFNG EDA HTATSF1 PPP1CC MTF1 ZBTB9 KCNC1 ATG4A NR2F2 ATP6V1B2 SLC25A32 GPM6A DYM NEUROG3 CYP3A5 NET1 CASP7 PPP1R12B PDF TBXT STAU2 RASA3 PIKFYVE AIFM1 UFD1 TMBIM6 SUPT6H RPA2 VAMP7 HSPBP1 ABCG2 TCERG1 ZNF836 CFAP97D1 ATG7 DISP1 LGALS7B TGM1 SSR2 LOC102724159 PRSS1 CUL3 ATP1A2 RCC1 ULK1 RHOBTB1 KIF23 TCEA1 UBR4 FEM1B PPIB VPS36 EPS8L2 BBLN SRRM1 TONSL RSRC2 RNF4 DNAJC12 TREH HSP90AA1 FKRP DUSP22 CTRC JUND ASCC1 ANAPC1 NUCB2 VBP1 SETD5 CLK2 CDC25A HDLBP CDX2 NSF SMG1 ME1 ZNF703 HPCAL1 ACTR6 UMPS MASP1 RPUSD2 RTN4IP1 ATXN10 BTBD18 FLNA AKAP11 ANAPC2 LCMT1 EFR3B TRAPPC3 SRPK3 MED17 HERC2 P4HA2 ATXN2L PNLIP NOAZFP PSMA3 INTS11 RNF146 SLC12A4 OPA3 COX15 VPS45 RNF167 POLR2E RYR1 PPP1R7 CHRD KIFC1 RAPGEF4 MAPK11 DMAP1 CPB1 PROC PKLR SEC16A RALGAPB RPS21 USB1 NHERF2 UGP2 INHBC RIN1 TRPA1 TIMM29 RAB2A CHAF1B SEL1L EEIG1 TTF2 CRK TLN2 P4HA3 PLEKHH1 TPP2 HGH1 TAF4 FAR1 THOC5 ATG4D

Column: pgen.1008887.s014.xlsx-S5_-_Additive_variants-Unnamed_13
Caption: 1e-5 [29], we identified 180 variants across all four sex-based phenotypes (Figs 2B and **S5**)  Several additive variants associated with flight performance.(XLSX)  Click here for additional data file
Genes (95): TLN2 LRRC24 MUC20 MBOAT2 PPIF EGFR TJP2 BTBD18 ARID4A GLTP PIKFYVE ANAPC13 GALK2 ADCY1 SYT1 PTPRB FOXB2 RBAK FRYL LY6K TMC1 NDRG3 PPP1R9A GPR139 ANKRD44 ELOVL1 KPNB1 CELF1 TRIP11 MMP15 IGLON5 COPS6 TGM1 LGALS7B INF2 MBD5 TEX2 CDIP1 LIN37 WDPCP SUOX ZNF521 MORN5 SKI SAMSN1 ACSBG2 TAB2 SGSM1 ATMIN FAR1 TENT5C MAK16 SDK2 POPDC1 KCNN1 PPP1R12B PLEKHA5 ZBTB7A CAMTA1 SLC16A10 RSRC2 RAB30 DNAH9 CCNQ ILRUN ABCC10 DIAPH2 LASP1 MFSD1 ADA2 NTM GAD1 CHAT DSCAM SLC38A11 ATP6V0A4 GNAO1 EEF2KMT MSI2 HLF NR1D2 PDE11A RUNX2 EPS8L2 CLCN2 FAT2 CCNB1 CNGA3 WDR37 ADAMTS5 SDC2 LIPI TMEM205 IGFALS KCNK18

Column: pgen.1008887.s026.xlsx-S17_-_master_lookup-Unnamed_8
Caption: complete lookup table of all genes and genes identified from variants is available in **S17 Table**  Master lookup table for all genes identified.(XLSX)  Click here for additional data file
Genes (1270): ZNF462 THOC5 CIRSR GRHL1 TIMCC FIBCD1 CYP4V2 SUGCT DYNLL2 MOSPD2 LOXL3 DNAI2 LHFPL4 NPEPPS YWHAE SH3BP5L TMEM120B SLC10A2 EZH2 GUCY1B1 PABPC4 SMG1 LDLRAD1 VPS45 INSC RPS13 LDB3 LITAF MPP7 PDE5A NUCB2 UBE2G1 SLC39A5 PCYT1A FOXD3 PSMA1 SMAD2 ZDHHC5 RAN TPP2 NPM3 SPOP EXOSC7 RARS1 FLAD1 TRAF6 ZMPSTE24 ZNF503 UBE2M SNRNP25 SCARB2 HAX1 FDX1 ACACA EEIG1 ROBO2 PRSS57 VOPP1 HTRA2 RTF1 RGS12 PARD3 SLC25A32 OIT3 DDX28 LGR5 COPA SF3A2 SCRT1 ITGA8 ADAMTSL3 PLGRKT BLTP1 SEC16A MAZ EXOC3 BUB1 DEF8 RB1CC1 TRAF4 CTR9 CNOT3 HOXB7 SERINC1 LARS2 SSU72 ADAT3 HMGCR TRMT44 VMP1 WDR6 TRRAP NUDT6 CHRFAM7A DNAAF19 FXN PUM2 DNAJC1 CHAF1B BUD31 RNF212B ACTR1A YPEL2 FLNA CASP6 TEKT1 EVI5 RUNX2 CNGA2 VWA8 CFAP161 MUC20 DHX35 ARID3A PLCB1 TRMT6 CDC25A PCNT NADK ZMYND11 MCTP1 RPS15A RBSN PHKG2 FEM1B MDH2 EIF5B NFKBIA LHX1 NGDN PPT1 COPS6 TREH UBR3 PHB1 CHAT AJM1 NUMBL SLC30A1 ATP2C1 PASK ZNF541 SHF SENP7 UGT1A3 AHCTF1 ADRA2A TMEM161B UPF2 KIF23 RRAD NHERF1 SF3A3 SLC8B1 STOM PLA2G6 DACH1 LIN37 ISL1 MOB1B DNAH3 HIBCH GNG13 RPL26 GLIPR2 SSR2 CCDC22 DDIT4L MBD5 ANKRD54 KCNA1 HS6ST1 CCDC66 PLEKHG4 NAV2 RALGAPB ADAM11 SDHB SLC35H1 ATP5IF1 TRIO TAMALIN DNAJB5 DNA2 SPTBN5 PTPRC BCKDHA CDK14 MEN1 DYRK4 SH2D5 PFDN2 CES4A H3-3A DAG1 SUPT6H PIP5K1A CRAMP1 PRDM8 FAT4 PIKFYVE KCNMA1 GABBR2 LAMP1 ENTPD5 DYNC1H1 PHRF1 MAP2K1 ELOVL1 BLTP2 NECTIN3 ADA2 USP20 AMDHD2 DBNL SESTD1 DTX1 OGT TSC22D1 NEO1 NPTX2 MPV17L SLC27A4 TP53INP1 DHPS ELF2 HDDC2 MBOAT2 SLC17A5 POMP NMU RPS19 SLC3A1 PPP1R7 EGFLAM KRI1 BTBD3 SCPEP1 ZFPM1 SCO1 HSPA8 EMSY CHRNA6 SLIT3 PDGFA CFAP70 GTPBP4 NT5C2 NPHS1 MYCBP2 TTPAL VGLL4 PRKX ARID4A PPTC7 ATG7 DCPH1 EGFL7 MFSD1 SPINK5 DCAF7 GNA13 GYG1 TONSL ARAP3 MTHFR KLF8 CRYL1 IFT54 TIMM50 HNRNPAB TENT5C SLC17A3 ZNF655 FBL CCNE1 FADD RAB2A PMS2 SF3B2 TTF2 SART3 AUH RCC1 TVP23A VPS13D SYTL4 SLC25A25 DYNC1I2 SPON2 DTNB GPM6A EGFR CA10 MSANTD3 MTSS1 APEX1 C2orf69 NRCAM B4GAT1 CD46 SPON1 LRRC58 RAPGEF1 MYH10 MECOM SEC14L5 ATXN10 SGSM1 SLC16A14 THSD4 ADAM10 UBE2W VSX2 BLTP3B ROCK2 C2CD2 SUFU EXOSC5 RUNX3 GLTP IRX6 MRPL28 GRAMD1B IQSEC1 DHX38 SLCO1A2 ATG4D PHF12 PSMC1 TIMM29 AUTS2 GTF2H4 IDH3A SBNO1 KLHL17 AAAS SSTR2 PPIL1 CHTF18 CCDC102A SPIRE1 INO80 MSN FAF1 SCYL1 GALNTL6 TTLL4 MORF4L1 FAXC TTC28 INTS14 DAAM1 PSMG2 REG1A DNAJC7 KDM5A CDX2 ATOSA PRDM1 DNAJC12 TRPA1 MED30 CPT1A NUAK1 DNTTIP1 BOC NCS1 TJP2 POPDC1 CHM DHX36 IL16 EN1 GPC5 PRKG1 GLRA2 HDLBP NR2E3 HTR1A PLEKHH1 PPP1R13B MIB2 SUN1 CRHR2 SMG5 TRIM3 SUPT3H SSB SLC16A10 RNF146 PAQR4 INSM1 TRAIP LRR1 RHBDL3 NR1H3 DSCAML1 MED17 ZFAND5 KIF2A PPP1R11 TENM3 AIFM1 LDLRAD4 RABAC1 SLC25A34 ANAPC2 APOD EPX VPS36 RPUSD2 RAPH1 C19orf25 TEX2 ILRUN NAA60 TLN2 RNF7 GABPA FLOT2 MPRIP DNAJC22 VAC14 KIF3B NTAQ1 KIFAP3 NCOR1 ATP5F1D MED23 DMRTA2 NDST2 NOAZFP SLC27A6 POLR2E EDA PCGF1 ADCY9 MYLK COX15 MARF1 MOCS3 XIAP FMO5 PDF CYGB SLC24A2 ERO1B ANO8 LLPH CFAP97D1 CAP1 UFSP1 SCD5 MPO PCK2 AGXT2 GNAO1 UNC5C CKM MMP15 SLC7A1 DARS2 TWIST1 CDC73 SGPL1 RAPGEF4 FMNL1 AP3D1 WDPCP TBP CALCR FBXW7 TMOD1 CFL2 TNIK RIN2 AGBL2 GDAP1 CYTH1 BAHD1 RSRC2 POLR3C POLE4 SPG7 WHRN POU2F3 SLC2A8 OXCT1 RAB30 BMPER NR1D2 EMX2 PXDN BRAP BTBD18 TACO1 SLC16A11 PPP1CB DISP1 CMTM4 UGP2 MOB2 LRAT RPIA DCTN3 USP36 OPN4 MEGF8 RPS6KA5 RASL11B GEMIN5 MYO7A MUC1 CWC15 MDC1 NFAT5 CAPN15 GINS3 BRS3 RTN4IP1 HSPBP1 FRYL CNOT4 SDHC NDUFB6 ATG13 DST MYLIP SUPT16H NEUROG3 HSPE1 PPP1R12B SOX14 ANAPC13 RNF40 ATP6V0A4 LUC7L3 NFS1 LOC102724159 GPCPD1 CUX2 PSMC5 GRK3 UBXN4 GRID2 CUEDC1 DPEP2 SUOX CDIP1 CADM2 CPB1 PIGT SLC39A10 AGFG1 MYLK3 VGF ZNF704 SDK2 DRD2 KIFC1 DOCK9 RNF31 MSI2 USP5 NSF ESM1 NR2E1 TBC1D30 GABBR1 MYORG CDK13 ACSL5 TAF9 POU6F1 MRE11 RPL10L SLC12A2 FBXL14 PSMF1 ARFGEF1 TAF2 ATOX1 CHPF RGS7 DPP10 BAIAP2 VPS8 CSPG4 NPC1 BMP2 POLG SLC6A15 CNOT10 HLF YLPM1 APOB PRDX6 GAD1 NME9 SEMA3A WDR37 DYNLT2B LRRC24 ELAVL2 NDRG3 ORC3 MRPL45 FMN2 RSL1D1 PDE1A TRIP11 TMBIM6 AP2M1 SNX16 NDUFAF1 TRIM9 GFI1B CEP131 COMMD4 CDK5RAP1 STX16 PPP1R37 DDR2 DTL RPS21 ZNF703 USP10 NEDD4L GPR179 ABTB2 TUBGCP2 ASIC2 CACNA1I RBFOX1 TRIL SPTLC2 CCNB1 TRMT5 CFAP91 PLCB4 NDUFB8 LASP1 ATP6V1B2 CRYAB TMED6 TRIM2 PRMT1 UBA3 GLIS3 RUBCN CELF5 RBM39 SPRY2 RNASEL CLEC4M SKI RPA3 PEX11B PTPRQ DIAPH2 NADSYN1 MAPK14 TSG101 KIFBP RRS1 PARVB CIT TFPI2 EPB41L5 CUBN GALNT2 FHL2 AREL1 THSD1 RAP1A CEP290 GOLGA4 SARM1 PRSS56 MEAF6 RAP1GAP PLSCR1 DYM C1S KLF5 CMTR2 CHIT1 SDHAF2 DBH FKRP FAR1 P4HA3 BMPR1B PTPRB KEL ACADSB GSK3B RGS7BP PPP1CC HTR4 DGKB KPNB1 PHF20L1 OTX1 SLC26A11 HERC2 CHRD SPG11 RASD1 VAPB TBX20 CALCRL LLGL1 VEGFC FZR1 SP4 PIK3R3 FSBP POLR3E CLPTM1 ACAD9 DRAP1 AFG2A NOS1 MELTF RTN4RL2 GPC4 FKBP8 CD109 LRP2 ASF1A SLC71A1 GNB1 OPA1 EFR3B PTPA ZC2HC1A TXNDC11 TRPM3 SLC15A1 BAIAP3 RPF1 CNGA3 DNAI4 ADCY1 EYA2 PTPRD B3GLCT SPCS3 GCNA AQP1 SIX1 CCNQ KCNN1 GPD2 SBK1 RXFP1 RPRD1B LHX8 PRPF6 USB1 BARHL1 PHAF1 VPS37B TF MOXD1 CFAP298 PGAP2 IWS1 FBN2 KCNT1 LCMT1 PIWIL2 KATNB1 QPCT ECI1 CEP97 SCP2D1 BCAM CACNA2D4 SLC2A7 WNK3 TBXT KIDINS220 PRKCA EEF2KMT PDE6D SEPTIN2 SART1 PSMD5 PFAS RASA3 DDHD2 NDC1 EIF3J KCNH8 DDX42 ANK2 SESN3 ALG5 MUC4 CHMP5 NOTCH1 KCNH1 SUPT20H ERI2 CTNNA2 DBX1 RRM2 CKMT2 ZDHHC14 IDH3G OPLAH CYP24A1 DRC8 ZC4H2 SF3B6 RNF4 GALR2 PDE9A PROX1 TPBG PIK3AP1 SNAP25 SMTNL1 MARS2 HNRNPL ADAMTS7 NIM1K TMED3 FNDC3A HEXB GLYATL3 KAZN HGH1 ATP5F1C PDZD2 EMD DHX16 MTCH2 SLC44A1 SDR16C5 TMTC2 NINL SLC46A3 LRP6 POU2AF1 EVL HOXB6 DSCAM GNAL ACSBG2 SMARCAD1 ARHGAP20 PLK4 ZNF706 PTPRN ZMIZ2 CUL5 SLC6A2 TAF8 AFG1L RAB3GAP1 JAG1 USP14 FNTA UMPS MAN2B1 ATG16L1 BBLN STAU2 LIN9 GPR83 TBX6 ERMP1 GCLC CHSY1 IGFALS VPS13B LRRN2 DGKZ NELFB MYO3A PHB2 PCYT2 CDT1 SLC22A7 PAXIP1 RGS9 KCTD15 RACGAP1 TCAIM TTLL8 RAB11FIP4 CRB1 PNLIP RGL1 GFPT2 CRAT NETO2 CHST8 EHD1 OSTF1 AGBL4 VBP1 GOLGA2 PRICKLE2 SERGEF RBM10 TCERG1 WAS RMND1 PPIB ERAL1 CGAS HBS1L AK3 HNF4G ALKBH1 KXD1 AKAP10 RPL24 KIF1A HYCC1 EPN1 PELP1 ABCG1 NHERF2 NDUFA5 HSD17B4 TEKT4 PBDC1 OCA2 EP400 ITGB1 SHPRH SSBP3 BRIX1 G6PD SMYD4 CCN2 TMX1 STX6 CASP7 LIN52 DNAJC28 NAA40 IGSF9 LCTL CNTNAP2 ABCC10 PDZD8 PIH1D1 NBEA RCHY1 CLUH DNAH9 ENDOG LIPI CIAO2B TBC1D4 LARP6 POGZ NBEAL1 SCARB1 CFAP410 VAMP7 LRP1 SAAL1 TMEM268 NLK SUCO BSCL2 MUC7 CNPY2 PRCC CD320 TRNAU1AP ABCC4 SLC36A4 SNTG1 C1GALT1 CACTIN DPEP3 TRAK1 SHANK1 PNO1 EIF3G CRK NUDT21 PDE11A SLC17A6 WSCD2 KCND2 CANX C6orf136 GPD1 SRRM2 EBF3 PLPP1 GNPDA2 IDH3B ADRA1A ATG4A HOXA5 NOS1AP SAP130 STK17B ACE WTAP ATG2B TBC1D25 DLC1 ATXN2L BLMH WDFY3 UBE2K U2AF2 GART SLC13A2 MFSD6L CLPP VGLL2 NTPCR DUSP12 FOXN3 INTS9 CHRNA3 SLC12A4 ROS1 GGH RGN STK16 PSMA3 SMAD1 ODAD4 CEBPZ SRRM1 AEBP2 OTOP1 DHDH INTS11 PEAR1 ANAPC11 TLR10 EGR2 UBE2V2 SPINT3 MCRS1 ARMH3 RNASEH2C ME1 PSMD4 PHGDH PHGR1 FAP MTF1 RPA2 ADARB1 ATP6V1H CDK2 FGGY MLXIP EXT1 ANKRD50 DNAJB13 ADAMTS5 STIP1 CLK2 MORN5 TGM1 SERPINB4 PI4K2A CUL3 MACO1 TIMM9 TOPBP1 SLC12A3 SLC38A11 AKAP11 TIMELESS SPA17 HIGD2A RBM48 TMIE RIMS1 UNC93A DUSP7 GATAD2B AIG1 DUSP11 CS CTBP2 ANKRD44 NUP188 MIDN GNRHR PTPN23 WNT10B ITPR1 RBMS3 UFD1 ANKFN1 TMEM132E PRRG4 BMP7 NALCN ANLN PET117 RFXANK SBSPON KIF21A ADIPOR1 OPA3 ATP8B2 PARS2 FER1L6 AQP4 NTN1 PIP4P1 B3GAT1 ADD1 PRSS3 HAND2 FRMPD4 ACBD5 BCHE UGCG PPP1R2 MAK16 GLRX2 TWSG1 NR1H2 SKP1 NR4A2 LMX1B PDE4B WNT6 NLGN3 CEP162 PALS1 ANPEP BMP5 NR2F2 UBR4 NDUFV1 RFNG HIVEP2 PDK3 UQCRFS1 HEATR6 ZBTB7A GANAB C7orf25 RASGEF1B ATMIN SNX17 ACAA2 NDEL1 MED13 PPIF P4HA2 CXXC1 DMAP1 FZD5 ARHGAP19 ACTR6 RSU1 EPS8L2 TRAPPC3 IDE PGLYRP1 FOXG1 ADI1 ZNF362 HPCAL1 GMCL1 RBM45 DAXX PHLDB1 HTATSF1 PRLHR USP54 LTA4H NPTN SLC18A3 SNX27 HNRNPC ADCY5 KIF13A MON2 GSKIP RNF144A SLC30A9 NDUFS3 GALNT12 ABL2 FRMD1 KIAA0825 SAMD8 DRD5 DGCR2 UBE2I DNAI1 LIPA PGAP1 PPP4C KLHL3 AGAP1 MAPRE1 DDB1 SATB1 CUTA KCNK18 COL15A1 COL4A1 SCYL2 TUBGCP6 CLCN2 SEL1L RNF139 KIF14 CD63 CACHD1 TRIP4 UPP1 UAP1 GALK2 TPM1 CYB5R4 DMD SMURF2 TBPL1 GPR158 FAXDC2 PDSS2 SVIL HS3ST5 DAP3 LSAMP PRPF39 CACNA1B FBXL16 PTPN9 PRC1 COX6A1 PKLR ABCE1 NPEPL1 BAP1 CDC6 RAX NEDD8 TMLHE TIAM1 TMEM205 ZC3H18 DYNLRB2 SARDH TRAPPC4 PPP1R9A MTO1 ANAPC1 SPATA17 RFWD3 ASCC1 FAR2 GPR139 MPHOSPH10
